Paper: PMC5342102
Source: Rummagene, which extracts columns of genes from supplementary tables. Genes are given as human symbols even where the study used another organism, and not in the table's order.

Column: oncotarget-07-71567.nxml--Protein
Caption: FKBP7FKBP10FKBP11TNCMARCKSBAMBIBCANPDLIM3RCN3SLC1A4CALUARRBP1PEA3/ETV4
Genes (11): TNC FKBP7 FKBP10 BAMBI PDLIM3 RRBP1 MARCKS FKBP11 RCN3 SLC1A4 BCAN
